Gene lists read by software from the paper's tables and supplementary files (Rummagene). Names were converted to human gene symbols, whatever the organism studied; row order is not kept.

Genes (150): ANKH GATC ACOT13 GLS SCD5 MFSD11 ATP8B1 ORC4 CYP20A1 C1orf56 MRPL53 SUPT4H1 TAF9B AP1G2 CALML4 XRRA1 RGL4 KLRD1 OPA3 TAP1 CEP68 CNTD1 CLSTN1 CENATAC ADAMTSL4 A2M USP34 FAN1 CTSC NRIP2 TRIM13 AGBL5 ORAI2 ARG2 MYH10 COG5 ZNF264 SDR39U1 ZHX3 MCFD2 DTX4 PTCD1 NAIP SLC46A1 CD302 LGALS8 LRTOMT UGGT1 PSIP1 ODF2L NFE2L3 IL24 GGCX RBMS1 PGM3 MYH11 KHNYN CNP H1-4 MAP3K3 LIMK2 PHC1 ICA1L MAP3K13 FANCA TRMT9B TTC19 BEST1 UBXN11 TOR1AIP2 PPAN BBS5 TLCD2 RABEP1 SLC7A6 ESRP2 APOL4 PRR29 POLR1G ZNF793 TMEM140 FAM13A DOK6 TMEM120B ASB14 SYNC JMJD8 ACADSB MMP24 PNPT1 ATP6V1C2 NCAPH2 CIDEB INSYN2B RHOQ PYROXD1 TMEM200B POLR2E ASTN2 POLH HEXIM1 SLC24A1 GLIPR1L2 HEATR1 CERKL SLC12A6 PDAP1 GTPBP1 RFTN1 DMTF1 POLR3H LPP ZNF471 CEPT1 MAB21L3 HLA-DPA1 NR2C2 CFLAR TMEM212 PCGF3 ZBTB8A EPCIP FGF5 RASA1 MXD3 TTN DALRD3 UGT8 MASP2 USP33 GPR82 PODXL ABCC9 ERAP1 CC2D2A BBIP1 GLIPR1 DNAL1 PZP SHISA9 ARL17A ENTPD1 SNX22 STRADA KRR1 NCBP1 MCC CCDC73 PTGER2 GOSR1
Column: aging-12-102875-s002..xlsx-P_composite-Unnamed_0
Caption: between the NOR and FRA groups. Then, we ranked these genes according to Pc (**Supplementary Table 1**)

Paper: PMC7093164
